Paper: PMC13601520
Gene lists read by software from the paper's tables and supplementary files (Rummagene). Names were converted to human gene symbols, whatever the organism studied; row order is not kept.

Column: 41467_2026_76940_MOESM1_ESM.pdf-3-RBM28_enrichment_x10; 41467_2026_76940_MOESM1_ESM.pdf-23-Unnamed_0
Genes (7): GAPDH, RBM28, TCERG1, PPM1G, PRPF4, SNRPB2, TP53

Column: 41467_2026_76940_MOESM1_ESM.pdf-11-Unnamed_0; 41467_2026_76940_MOESM1_ESM.pdf-24-Unnamed_4
Genes (7): TBK1, IFIH1, MAVS, RIGI, RBM28, IRF3, GAPDH

Column: 41467_2026_76940_MOESM1_ESM.pdf-15-Unnamed_0
Genes (5): CDKN1A, KMT2A, RBM28, CTNNB1, KMT2D

Column: 41467_2026_76940_MOESM1_ESM.pdf-24-Unnamed_0
Genes (5): GAPDH, MAVS, IFIH1, IRF3, RBM28

Column: 41467_2026_76940_MOESM4_ESM.xlsx-Supplementary_Data_2-Supplementary_Data_2_Splicing_factors_identified_under_different_filtering_criteria_in_esophageal_cancer_related_to_Figure_2
Genes (563): ECD, SLU7, LSM8, A1CF, KHDRBS2, POLR2F, PRPF18, PRPF31, PRPF6, SCAF4, TIA1, SNRPF, SNRPB2, CSTF2, WT1, SRSF3, TOP1MT, SNRNP35, RBFOX2, PIK3R1, HNRNPC, SRRM2, EIF4A3, HABP4, RNPC3, WDR83, RPS13, WTAP, CPSF3, EFTUD2, PTBP3, TUT1, PRMT5, DHX35, BARD1, PUF60, MYEF2, TSEN2, TSLIG1, SRSF2, ZC3H14, NONO, RBMY1B, SF3A3, SNUPN, SCNM1, PRPF38A, CWC22, LSM11, METTL4, GRSF1, TAF15, ENOX1, FXR2, DDX23, FAM50A, PPARGC1A, PCBP2, SFSWAP, TTF2, RBMY1J, TRA2A, CPEB1, CLP1, COIL, FMR1, ZRANB2, DHX15, QKI, SRRM3, AHNAK, STRAP, DDX5, CELF2, TADA3, TRRAP, YTHDC1, PRMT7, LSM2, XAB2, RBM3, RBM38, AKAP17A, CELF4, MSI1, BRDT, MTREX, U2AF2, HNRNPDL, SF3B2, DAZAP1, DDX3X, C9orf78, CELF3, SNRPB, LSM5, CELF5, NOL3, WAC, SRP54, PSIP1, RBM39, CLNS1A, PLRG1, SNU13, DHX16, RNF113A, HSPA1B, U2SURP, DHX32, ZMAT2, DDX41, RAVER2, RBM12B, ZCCHC8, RNPS1, YBX1, SRSF8, HNRNPCL1, PNISR, MFAP1, RBM20, SRSF12, KAT2A, DDX46, GPATCH1, YJU2, IGF2BP1, RRAGC, TFIP11, REST, PTBP1, SNIP1, CLK3, CWC15, PPRC1, HSPA8, KDM1A, CDK13, CCNL2, SRRM1, AHNAK2, DDX17, SRSF6, RBMS1, RBM24, SREK1, DDX20, IK, SF3B4, SRSF1, SUPT6H, TSLIG2, RAB43, CTNNBL1, KHDC4, ARB2A, PUS7, HNRNPD, RRP1B, SRSF11, ELAVL1, CPEB4, EIF3A, TRPT1, SMN1, TADA2B, SLC39A5, MBNL1, SART1, CFAP20, SNW1, RBM42, PTBP2, FXR1, ESS2, RBM17, PCF11, RBM7, LIN28A, ATXN7, DDX47, SMC1A, SREK1IP1, TXNL4A, PSEN1, SNRPD1, HNRNPA3, CPSF1, POLR2C, AKAP8L, SAMD4A, SRRM4, RBM23, HNRNPUL1, ESRP2, TIAL1, SNRPA, ZBTB7A, VIRMA, CCAR2, POLR2B, CACTIN, SAP18, RBM41, RBM45, CWC25, HNRNPH3, MBNL3, ZNF207, SYF2, RBM5, POLR2H, C1QBP, PCBP1, USB1, SNRNP70, DDX1, SNRNP27, BUB3, WDR25, HNRNPM, HNRNPA2B1, SYNCRIP, PRPF3, TAF9, ATXN7L3, TSLIG3B, RP9, PRMT1, SNRPE, PPIH, TAF10, LSM4, RBMXL1, EWSR1, THOC3, TSEN15, TSLIG3A, CCNL1, FRG1, RBMY1A1, PQBP1, LSM6, MBNL2, PPIL1, HNRNPU, HSPA1A, PCBP4, SON, CASC3, SUPT7L, LGALS3, RBM25, LUC7L2, HNRNPA1L2, ZMAT5, SUPT3H, RBM14, KAT2B, PABPN1, RBM47, BUD31, PRPF40A, GEMIN4, RBM4B, TAF6L, THOC5, PCBP3, SPEN, RBM46, USP49, USP22, CLK1, ERN1, HNRNPUL2, ZC3H10, SF3B1, MATR3, TNPO1, NOVA2, SUPT20H, SRPK2, ZRSR2, CELF1, SNRPC, PSKH1, ALYREF, TGS1, HSPA5, YJU2B, UMOD, SGF29, SF3A2, DNAJC8, NCBP2, ANKHD1, RAVER1, ILDR1, IGF2BP2, CLK2, TADA1, UPF3A, AQR, ELAVL4, DHX38, RNF113B, HTATSF1, PABPC3, HNRNPAB, CWF19L2, RPUSD4, METTL3, METTL16, FUS, RBM4, SNRNP40, ZNF638, ILF3, AFF2, NUDT21, RBMY1E, GTF2F2, ZCRB1, CRNKL1, SRSF7, UPF3B, MSI2, PABPC5, SNRPA1, NSRP1, SRSF10, POLR2L, LSM1, PPP1R9B, ARVCF, YBX2, CPSF4, IVNS1ABP, RTCB, SNRPD3, CDK12, EIF2S2, SFPQ, PPM1G, PPP2R1A, ACIN1, SNRNP200, POLR2A, MELK, GEMIN7, POLR2K, KHDRBS1, PAXBP1, GEMIN8, PRCC, RBMY1F, DEK, PRPF38B, STH, DCPS, PSPC1, CLK4, RBMS3, PABPC4, MPHOSPH10, WBP11, NOVA1, RBMXL2, POLR2J, DBR1, NELFE, NCBP1, RBM22, ENY2, LUC7L3, NUP98, ZNF326, PRP4K, POLR2G, THOC1, USP4, JMJD6, ISY1, ILF2, TSEN34, UPF1, LSM10, SRSF9, SNRPN, UPF2, USP39, LARP7, LSM3, HNRNPF, RPS26, RBM12, SDE2, TSSC4, RBMX2, ELAVL2, POLR2D, MOV10, IWS1, SCAF11, PUS1, DDX39B, SF1, DDX42, TNPO3, WBP4, PPWD1, CSTF1, PPIE, SSB, GEMIN5, AAR2, U2AF1, RBM15, SNRPD2, HNRNPK, CPEB2, ZC3H13, POLR2I, WDR33, SART3, THOC2, GEMIN2, BCAS2, HNRNPA1, SRRT, CLASRP, CWC27, PPP1R8, IGF2BP3, TOPORS, SYMPK, CPSF7, INTS6, THOC7, SNRNP48, WDR77, RBFOX3, ARL6IP4, TARDBP, PPP4R2, RBM19, PRPF8, CCAR1, TSEN54, PRKRIP1, SUGP1, SF3B6, CDC40, HNRNPH2, FIP1L1, SMN2, RBM28, NUCLEOLIN, PPP2CA, NCBP2L, PPAN, TAF12, CELF6, THOC6, THRAP3, RTRAF, TXNL4B, CNOT4, DDX39A, HNRNPL, YBX3, GEMIN6, PHF5A, RBM6, UBL5, SNRNP25, GPKOW, PPIL3, RBFOX1, LUC7L, PAPOLA, RBM15B, HNRNPR, BUD13, SUGP2, DYRK1A, SRSF4, RBM11, MAGOHB, SETX, CD2BP2, MAGOH, DHX9, CWF19L1, PPIG, RALY, RSRC1, SMU1, GCFC2, CSTF2T, HNRNPLL, PABPC1, MYOD1, SLC38A2, SRPK1, G3BP1, CPSF2, SF3A1, EEF1A1, LOC102724594, TRA2B, NRDE2, HMX2, RBMY1D, POLR2E, CIRBP, PDCD7, DDX3Y, U2AF1L4, CPEB3, ILDR2, SRSF5, SRPK3, ZNF830, RBM10, ELAVL3, PPIL2, CSTF3, TAF5L, PRX, CDC5L, HNRNPH1, KHDRBS3, PRPF40B, PRPF19, DNAJC17, G3BP2, SNRPG, FASTK, LSM7, RBM8A, SF3B3, ESRP1, METTL14, SCAF1, SF3B5, ZPR1, PRPF39, DHX8, TMBIM6, SMNDC1, RBMXL3, CHERP, KHSRP, GTF2F1, PNN, PRPF4, TCERG1, NAA38, PRDX6, RBMX, HNRNPA0

Column: 41467_2026_76940_MOESM4_ESM.xlsx-Supplementary_Data_2-Unnamed_1
Genes (397): RALY, TRA2B, SYF2, RTCB, RBM12B, CLK3, RBMX, SF3B3, G3BP1, VIRMA, PRPF40A, SETX, LSM1, SNRPG, SRSF2, STRAP, PQBP1, PRMT1, LUC7L3, GEMIN7, RBM23, POLR2I, HSPA8, SLC38A2, BUB3, PSIP1, SUGP2, PPWD1, CD2BP2, WTAP, PRPF31, SMNDC1, SRSF4, PPIE, HNRNPC, WBP11, INTS6, MOV10, SUPT6H, THOC5, PTBP3, HNRNPA2B1, SNRNP27, DDX46, U2AF1, IGF2BP2, PCBP1, ALYREF, JMJD6, CWF19L1, DDX1, MBNL1, POLR2E, PAXBP1, DHX35, RBM15B, RBM3, DHX38, ARVCF, FRG1, PPIH, SFPQ, HSPA5, CDC5L, KHDRBS3, SREK1, ZNF638, C9orf78, SF3B5, WBP4, DDX20, DDX41, HNRNPLL, EWSR1, SRP54, YBX3, THOC1, CRNKL1, TUT1, RBM7, SNRNP70, CSTF2, NUP98, TARDBP, DNAJC17, SUGP1, PRPF3, RBM12, IWS1, FAM50A, SRSF5, SART3, CELF2, HNRNPF, WDR77, RBM14, RBM19, DHX9, PLRG1, PRPF18, WDR33, METTL3, TSSC4, GEMIN4, RBM15, MSI2, MYEF2, RBMXL1, TSEN34, RPS13, U2SURP, FUS, PSEN1, NONO, PPIG, POLR2A, PRPF19, LSM7, CHERP, ZBTB7A, XAB2, CELF1, TRRAP, UPF3B, DDX3X, KDM1A, FXR2, PAPOLA, DDX47, LUC7L, MTREX, TAF10, SF3B4, NUDT21, TADA1, PRPF38A, CPSF1, RBM28, SNRPD3, RBM25, IGF2BP3, NCBP2, SRSF3, RBM22, SNRPB, CWC27, CSTF3, SNRPC, PRPF8, TSLIG2, SRRM2, PRPF6, GTF2F1, DDX23, CASC3, GEMIN2, KHDRBS1, TCERG1, SCAF11, HNRNPUL2, RNPS1, PPIL2, HNRNPH3, SRSF11, ZNF326, LSM5, MAGOH, RAVER1, SMC1A, MATR3, DNAJC8, SRPK1, ILF3, ENY2, CDK12, SNRPD1, POLR2B, CLK2, PUF60, NCBP1, ELAVL1, NAA38, CWC15, SCAF1, PPM1G, HNRNPK, TFIP11, CPSF7, THOC2, PTBP2, HNRNPDL, C1QBP, NOL3, BCAS2, PCBP2, POLR2L, LSM6, HNRNPAB, BUD13, PRPF39, SNRPA, GTF2F2, ARL6IP4, POLR2C, TSLIG3A, UPF2, RPS26, CPEB1, SNRNP200, TXNL4A, METTL14, COIL, TAF15, HNRNPR, ZNF207, THOC7, SF3B6, IGF2BP1, SF3A2, MAGOHB, FXR1, TTF2, ACIN1, DDX3Y, PRDX6, ZMAT2, DAZAP1, CNOT4, HNRNPA3, GPKOW, CSTF2T, AQR, LSM2, PPP2R1A, AFF2, USP39, PUS7, SYMPK, QKI, DDX42, PRCC, SNIP1, SF3A1, CDC40, DDX17, HNRNPL, YBX1, RAVER2, NUCLEOLIN, TGS1, TAF6L, CPSF4, TNPO1, PPIL1, YTHDC1, ZCCHC8, HNRNPH2, EFTUD2, LSM3, PABPC1, ESS2, SNU13, HNRNPUL1, ILF2, DCPS, SDE2, SNW1, PABPC4, USP4, SYNCRIP, TRPT1, RAB43, SRSF1, DHX8, DHX15, RRP1B, PRMT5, PTBP1, PRPF4, EIF2S2, RBM4B, SNRPB2, TIA1, DDX39B, CLNS1A, DDX39A, AAR2, PRMT7, SRSF9, PRPF38B, PSPC1, IVNS1ABP, CIRBP, SSB, RBM45, HNRNPA1, PPP4R2, POLR2D, SRSF7, SUPT7L, LARP7, POLR2H, HNRNPU, DBR1, HNRNPM, PPP2CA, SAP18, SNRPD2, SRRM1, DEK, RBFOX2, CTNNBL1, MFAP1, RBM10, SNRNP40, TSEN54, SPEN, SMU1, POLR2G, DDX5, EIF3A, SF1, SART1, THRAP3, CACTIN, HNRNPA0, TMBIM6, SF3B2, PABPN1, GPATCH1, EIF4A3, METTL16, AKAP17A, SNRPF, RBM39, ZC3H14, IK, SNRPE, TIAL1, UPF1, SRSF6, FIP1L1, LSM4, NELFE, DHX16, CPSF2, GEMIN5, PPIL3, PPP1R9B, TNPO3, CCAR1, CLP1, CPSF3, SF3B1, PNN, SNRPA1, AKAP8L, PIK3R1, PRP4K, CWC22, RBM17, BUD31, PPP1R8, SUPT3H, THOC3, RBM6, U2AF2, POLR2K, G3BP2, SF3A3, TRA2A, FMR1, MPHOSPH10, THOC6, WAC, GRSF1, RRAGC, HTATSF1, CCNL1, SRRT, KHSRP, RSRC1, SRPK2, WDR83, LUC7L2, HNRNPH1, SLU7, RBM5, HNRNPD, ZRANB2, EEF1A1, RBM42, GCFC2, TSLIG3B, CSTF1, TSLIG1, PUS1

Column: 41467_2026_76940_MOESM4_ESM.xlsx-Supplementary_Data_2-Unnamed_2
Genes (561): PPIL3, CPEB4, ZCRB1, PCBP4, ZC3H14, NUDT21, TADA3, HSPA1B, SNRPB2, DBR1, LUC7L2, HNRNPA1L2, RP9, DDX5, YBX2, METTL3, RRP1B, U2AF1, RBM12B, CCNL2, TCERG1, WBP11, HNRNPDL, RBM8A, SMN1, ISY1, MPHOSPH10, XAB2, IGF2BP1, CDK13, PRP4K, RBM4B, SNRPC, CFAP20, TADA2B, DNAJC8, TNPO3, DHX16, DDX1, RBM4, DDX17, RBM23, DHX8, MOV10, EFTUD2, GEMIN2, RNF113B, RBM28, NUCLEOLIN, RAVER1, CHERP, CDK12, CPSF1, KHSRP, SRSF9, RBM20, CLK2, NOVA2, GTF2F2, ZNF326, ACIN1, TARDBP, KAT2B, SF3B3, MYEF2, SRSF4, GEMIN4, NCBP1, LIN28A, PCBP2, PRPF8, ENOX1, CELF4, LSM4, SPEN, GEMIN7, PTBP3, METTL14, SRSF2, PTBP1, UPF2, THOC2, HNRNPLL, SMN2, IGF2BP3, SNRNP27, METTL4, PPIL1, YBX3, ANKHD1, GPKOW, HNRNPU, THRAP3, SON, METTL16, MFAP1, ATXN7, POLR2D, JMJD6, PRPF38A, GEMIN8, C1QBP, RBMY1E, SFPQ, TAF5L, RBM7, ARB2A, PPP2R1A, GCFC2, PAPOLA, GPATCH1, MBNL1, RRAGC, AKAP8L, SF3A2, RSRC1, TAF15, RBMX, CSTF1, PABPC1, U2AF2, RBM11, TUT1, SRSF11, TRA2B, ALYREF, RBM19, CPSF4, LOC102724594, TSLIG3A, TIAL1, DHX38, PPM1G, SLC38A2, PCF11, ZMAT5, SRSF5, ZCCHC8, PRX, PPP1R8, HSPA5, SRRM3, LSM11, RBM22, SUPT6H, PSEN1, NOVA1, CWC15, CPEB3, DDX46, GRSF1, HNRNPUL1, LUC7L3, FASTK, SUPT20H, HNRNPR, SSB, QKI, ZC3H10, FUS, TTF2, ZBTB7A, SNRNP48, PHF5A, AAR2, NELFE, DYRK1A, FIP1L1, POLR2H, SF3B2, HNRNPF, PRKRIP1, NAA38, RALY, HNRNPUL2, FXR1, PPRC1, TSLIG1, SF3A3, THOC1, SNRPE, CPEB1, SNRNP35, HNRNPH1, SNIP1, HNRNPCL1, RBMXL1, A1CF, PPIH, LUC7L, POLR2B, EIF3A, UBL5, RBMY1B, POLR2G, RBMXL3, PCBP1, RPUSD4, IWS1, KHDRBS1, SNRPN, WBP4, TAF9, IGF2BP2, MELK, RBFOX2, SRP54, SRSF7, NONO, DCPS, SRSF6, AFF2, CPSF2, PNISR, NCBP2, SART3, SYNCRIP, DDX39A, SRRT, SNRNP25, TXNL4B, PABPC3, CLK3, AHNAK, RBMS1, HNRNPM, SNU13, POLR2L, HNRNPA1, CCAR2, RTCB, THOC3, CWC25, TAF10, RBM12, MAGOHB, GEMIN5, KHDC4, SMU1, TRRAP, PPP1R9B, PPIL2, SF3B5, LARP7, PPARGC1A, PUS7, THOC6, ZPR1, SLU7, HNRNPK, RBMX2, CCNL1, SAP18, SART1, SNRPD2, DDX39B, ENY2, IK, SUGP2, CPEB2, LSM10, CTNNBL1, THOC5, CLASRP, AKAP17A, PNN, ECD, CRNKL1, USP4, KHDRBS2, WDR83, LGALS3, LSM7, CELF3, DDX47, MBNL2, CCAR1, RBMY1D, YJU2B, STRAP, DEK, STH, RBM42, WTAP, USP22, RBM41, PRMT1, INTS6, SF3A1, SYF2, TADA1, HNRNPH3, SREK1IP1, VIRMA, YJU2, SGF29, TRA2A, RBM15, CLK4, PSIP1, SCNM1, BARD1, HNRNPA3, TSEN2, TNPO1, PPAN, GTF2F1, CSTF2, IVNS1ABP, TIA1, USP39, COIL, MSI1, CLNS1A, CWC22, LSM6, RTRAF, PSKH1, EEF1A1, ARL6IP4, HNRNPD, SFSWAP, TAF12, PIK3R1, RBM6, ZRANB2, MAGOH, ELAVL1, EWSR1, LSM2, POLR2J, HABP4, RBM38, PAXBP1, SNRNP40, SNRPB, RBM46, SNRPA1, SDE2, KAT2A, G3BP2, RBFOX1, TSEN54, PRPF40B, SNUPN, RBM15B, CDC40, RBM17, SRPK2, FRG1, LSM5, SNRNP70, CELF1, ILF3, RBM39, PUF60, RNPC3, LSM1, TFIP11, ATXN7L3, PRPF31, PPWD1, POLR2K, DDX3X, TSLIG3B, ELAVL3, TGS1, DDX20, DDX23, HNRNPA0, WDR25, SNRPD1, G3BP1, RBM14, SNRNP200, ELAVL4, POLR2E, RNF113A, RAB43, PRPF39, ILDR2, SUPT3H, CELF2, PRCC, PPP2CA, MSI2, RBM24, SAMD4A, GEMIN6, UMOD, YBX1, CIRBP, CSTF2T, PRPF3, NUP98, TMBIM6, PABPN1, PCBP3, CASC3, RBMS3, ILDR1, PRPF6, BRDT, YTHDC1, SRPK1, USP49, DNAJC17, CWF19L1, SRSF10, HNRNPA2B1, CPSF7, POLR2C, SRSF1, SMC1A, CPSF3, DDX3Y, TOPORS, PRMT7, SNRPG, MTREX, RPS13, HMX2, ESRP1, LSM3, REST, HNRNPH2, PLRG1, SCAF11, PRPF18, USB1, CELF6, RBM5, ILF2, SRSF12, SREK1, POLR2F, NCBP2L, PRMT5, SRRM1, RBFOX3, RBM3, HSPA1A, PRDX6, POLR2I, PABPC4, EIF2S2, ERN1, RBM47, CLP1, ESS2, RBM45, HSPA8, RNPS1, WT1, HNRNPAB, RBMY1J, BCAS2, TXNL4A, SF3B6, CELF5, U2SURP, PRPF40A, HNRNPL, BUD13, CACTIN, PPIE, SCAF1, PPIG, SNRPD3, SNRPF, DDX41, BUD31, WDR33, PRPF38B, ELAVL2, RAVER2, DHX15, CWC27, FMR1, ZRSR2, PSPC1, SRRM2, RBMY1F, CNOT4, RBM25, PPP4R2, SETX, THOC7, TSEN15, EIF4A3, U2AF1L4, AQR, SF3B4, BUB3, ARVCF, TSSC4, TAF6L, UPF3B, LSM8, SNRPA, PRPF4, WDR77, POLR2A, MATR3, RBM10, ZNF638, AHNAK2, PABPC5, FXR2, MBNL3, TRPT1, PQBP1, PDCD7, RPS26, ESRP2, WAC, DHX35, SLC39A5, ZMAT2, ZNF207, UPF1, SRSF8, PUS1, KDM1A, DHX32, SYMPK, SUPT7L, PTBP2, UPF3A, DAZAP1, NOL3, HNRNPC, SRPK3, PRPF19, CWF19L2, SF3B1, NRDE2, SUGP1, RBMXL2, DDX42, MYOD1, SRSF3, NSRP1, TSEN34, CLK1, SF1, CD2BP2, KHDRBS3, ZC3H13, ZNF830, SCAF4, FAM50A, TOP1MT, CDC5L, SRRM4, SNW1, HTATSF1, RBMY1A1, SMNDC1, CSTF3, DHX9

Column: 41467_2026_76940_MOESM4_ESM.xlsx-Supplementary_Data_2-Unnamed_3
Genes (27): PRPF4, TADA1, RBM28, XAB2, PUS7, HSPA5, PPIL2, PPP1R8, MSI2, RBM41, CRNKL1, HNRNPU, TCERG1, PPM1G, HNRNPH1, LUC7L3, SNRPB2, HNRNPA0, CDC40, SUPT6H, MPHOSPH10, SF3B2, SNRNP200, PTBP1, USP39, PRPF8, ILF3
